Gene lists read by software from the paper's tables and supplementary files (Rummagene). Names were converted to human gene symbols, whatever the organism studied; row order is not kept.

Genes (5): NDUFA2 CD80 CENPX C3 DIO3
Column: main.nxml--Unnamed_6
Caption: to PCV2 in the pigs dually infected with PPV and PCV2 is shown in **Table 4**  Development of antibodies to PCV2 in serum of pigs experimentally infected with PCV2-1010 and PPV (no. 3) or S-PCV2 and PPV in Sweden (no. 4) or Denmark (no. 5)A3B7B8C3D3D9E3–

Paper: PMC7117216
